Paper: PMC7694942
Gene lists read by software from the paper's tables and supplementary files (Rummagene). Names were converted to human gene symbols, whatever the organism studied; row order is not kept.

Column: 12974_2020_2030_MOESM2_ESM.xlsx-Table_S2-Table_S2_The_gene_sets_representing_immune_cells_or_signatures_pathways_and_biological_processes
Caption: cells or signatures, pathways, and biological processes were included in the analysis (Additional file **2**)  Additional file 2: Table S2. The gene sets representing immune cells or signatures, pathways, and biological processes
Genes (150): ABL1, ADRM1, AHSA1, ANAPC1, ANAPC10, ANAPC11, ANAPC13, ANAPC2, ANAPC4, ANAPC5, ANAPC7, ATM, ATR, BUB1, BUB1B, BUB3, C1GALT1C1, CCNA1, CCNA2, CCNB1, CCNB2, CCNB3, CCND1, CCND2, CCND3, CCNE1, CCNE2, CCNH, CCT6B, CD37, CD3D, CD3E, CD3G, CD69, CD8A, CDC14A, CDC14B, CDC16, CDC20, CDC23, CDC25A, CDC25B, CDC25C, CDC26, CDC27, CDC45, CDC6, CDC7, CDK1, CDK2, CDK4, CDK6, CDK7, CDKN1A, CDKN1B, CDKN1C, CDKN2A, CDKN2B, CDKN2C, CDKN2D, CETN3, CHEK1, CHEK2, CREBBP, CSE1L, CUL1, DBF4, E2F1, E2F2, E2F3, E2F4, E2F5, EP300, ESPL1, FZR1, GADD45A, GADD45B, GADD45G, GEMIN6, GNLY, GPT2, GSK3B, GZMA, GZMH, GZMK, HDAC1, HDAC2, IL2RB, LCK, MAD1L1, MAD2L1, MAD2L2, MCM2, MCM3, MCM4, MCM5, MCM6, MCM7, MDM2, MPZL1, MYC, NKG7, ORC1, ORC2, ORC3, ORC4, ORC5, ORC6, PCNA, PIK3IP1, PKMYT1, PLK1, PRKDC, PTRH2, PTTG1, PTTG2, RAD21, RB1, RBL1, RBL2, RBX1, SFN, SKP1, SKP2, SMAD2, SMAD3, SMAD4, SMC1A, SMC1B, SMC3, STAG1, STAG2, TFDP1, TFDP2, TGFB1, TGFB2, TGFB3, TIMM13, TP53, TTK, WEE1, WEE2, YWHAB, YWHAE, YWHAG, YWHAH, YWHAQ, YWHAZ, ZAP70, ZBTB17

Column: 12974_2020_2030_MOESM2_ESM.xlsx-Table_S2-Unnamed_1
Genes (111): ACTN4, ADAM12, ADCY9, AGRN, CD36, CD44, CD47, CHAD, COL11A1, COL11A2, COL1A1, COL1A2, COL2A1, COL3A1, COL4A1, COL4A2, COL4A4, COL4A6, COL5A1, COL5A2, COL5A3, COL6A1, COL6A2, COL6A3, COL6A6, COMP, CTLA4, DAG1, F13A1, FCER1G, FCGR3B, FGF7, FKBP4, FN1, FOXP3, GLUD1, GM2A, GP1BA, GP1BB, GP5, GP6, GP9, GPR15, GUSB, HMMR, HSPG2, IBSP, IL1RN, IL32, IL4, IL5, ITGA1, ITGA10, ITGA11, ITGA2, ITGA2B, ITGA3, ITGA4, ITGA5, ITGA6, ITGA7, ITGA8, ITGA9, ITGAV, ITGB1, ITGB3, ITGB4, ITGB5, ITGB6, ITGB7, ITGB8, LAMA1, LAMA2, LAMA3, LAMA4, LAMA5, LAMB1, LAMB2, LAMB3, LAMB4, LAMC1, LAMC2, LAMC3, NOL11, NTRK1, RARA, RELN, RNF128, SDC1, SDC2, SDC3, SDC4, SIGLEC1, SPP1, SV2A, SV2B, SV2C, THBS1, THBS2, THBS3, THBS4, TNC, TNFRSF11A, TNN, TNR, TNXB, TOX4, UBA52, ULBP1, VTN, VWF

Column: 12974_2020_2030_MOESM2_ESM.xlsx-Table_S2-Unnamed_2
Genes (228): ACAP1, ACTB, ACTG1, ACTN1, ACTN2, ACTN3, ACTN4, AKT1, AKT2, AKT3, APOL3, ARHGAP10, ARHGAP35, ARHGAP5, ATP10D, BAD, BCAR1, BCL2, BIRC2, BIRC3, BRAF, C3AR1, CAPN2, CAV1, CAV2, CAV3, CCND1, CCND2, CCND3, CCR5, CD160, CD55, CDC42, CFLAR, CHAD, CMKLR1, COL11A1, COL11A2, COL1A1, COL1A2, COL2A1, COL3A1, COL4A1, COL4A2, COL4A4, COL4A6, COL5A1, COL5A2, COL5A3, COL6A1, COL6A2, COL6A3, COL6A6, COMP, CRK, CRKL, CTNNB1, CXCL10, DAPP1, DIAPH1, DOCK1, EGF, EGFR, ELK1, ERBB2, FCGR1A, FCRL6, FLNA, FLNB, FLNC, FLT1, FLT3LG, FLT4, FN1, FYN, GRB2, GSK3B, GZMM, HAPLN3, HGF, HLA-DMB, HLA-DPA1, HLA-DPB1, HRAS, IBSP, IDO1, IFI16, IGF1, IGF1R, ILK, ITGA1, ITGA10, ITGA11, ITGA2, ITGA2B, ITGA3, ITGA4, ITGA5, ITGA6, ITGA7, ITGA8, ITGA9, ITGAV, ITGB1, ITGB3, ITGB4, ITGB5, ITGB6, ITGB7, ITGB8, JUN, KDR, LAMA1, LAMA2, LAMA3, LAMA4, LAMA5, LAMB1, LAMB2, LAMB3, LAMB4, LAMC1, LAMC2, LAMC3, LIME1, LTK, MAP2K1, MAPK1, MAPK10, MAPK3, MAPK8, MAPK9, MET, MYL10, MYL11, MYL12A, MYL12B, MYL2, MYL5, MYL7, MYL9, MYLK, MYLK2, MYLK3, NFKBIA, PAK1, PAK2, PAK3, PAK4, PAK5, PAK6, PARVA, PARVB, PARVG, PDGFA, PDGFB, PDGFC, PDGFD, PDGFRA, PDGFRB, PDPK1, PGF, PIK3CA, PIK3CB, PIK3CD, PIK3CG, PIK3R1, PIK3R2, PIK3R3, PIK3R5, PIP5K1C, PPP1CA, PPP1CB, PPP1CC, PPP1R12A, PRKCA, PRKCB, PRKCG, PTEN, PTK2, PXN, RAC1, RAC2, RAC3, RAF1, RAP1A, RAP1B, RAPGEF1, RASGRF1, RELN, RHOA, ROCK1, ROCK2, SETD7, SHC1, SHC2, SHC3, SHC4, SIK1, SOCS1, SOS1, SOS2, SPP1, SRC, THBS1, THBS2, THBS3, THBS4, TLN1, TLN2, TNC, TNN, TNR, TNXB, TRIB2, VASP, VAV1, VAV2, VAV3, VCL, VEGFA, VEGFB, VEGFC, VEGFD, VTN, VWF, XIAP, ZYX

Column: 12974_2020_2030_MOESM2_ESM.xlsx-Table_S2-Unnamed_3
Genes (105): AIM2, AKT1, AKT2, AKT3, BAD, BIRC3, BRIP1, CASP9, CCL20, CCL22, CCL4, CCL5, CCNB1, CCR7, CDC42, CHP1, CHP2, DUSP2, ESCO2, ETS1, EXO1, EXOC6, FCER2, HRAS, HSPB1, IARS1, ITK, JMJD7-PLA2G4B, KDR, KIF11, KNTC1, KRAS, MAP2K1, MAP2K2, MAPK1, MAPK11, MAPK12, MAPK13, MAPK14, MAPK3, MAPKAPK2, MAPKAPK3, MRC1, NFAT5, NFATC1, NFATC2, NFATC3, NFATC4, NOS3, NRAS, NUF2, PIK3CA, PIK3CB, PIK3CD, PIK3CG, PIK3R1, PIK3R2, PIK3R3, PIK3R5, PLA2G10, PLA2G12A, PLA2G12B, PLA2G1B, PLA2G2A, PLA2G2C, PLA2G2D, PLA2G2E, PLA2G2F, PLA2G3, PLA2G4A, PLA2G4B, PLA2G4E, PLA2G5, PLA2G6, PLCG1, PLCG2, PPP3CA, PPP3CB, PPP3CC, PPP3R1, PPP3R2, PRC1, PRKCA, PRKCB, PRKCG, PSAT1, PTGS2, PTK2, PXN, RAC1, RAC2, RAC3, RAF1, RGS1, RTKN2, SAMSN1, SELL, SH2D2A, SHC2, SPHK1, SPHK2, SRC, TGM2, TRAT1, VEGFA

Column: 12974_2020_2030_MOESM2_ESM.xlsx-Table_S2-Unnamed_4
Genes (99): ABHD3, ACSS1, ACSS2, ADH1A, ADH1B, ADH1C, ADH4, ADH5, ADH6, ADH7, AHNAK, AHR, AKR1A1, ALDH1A3, ALDH1B1, ALDH2, ALDH3A1, ALDH3A2, ALDH3B1, ALDH3B2, ALDH7A1, ALDH9A1, ALDOA, ALDOB, ALDOC, AQP3, BMI1, BPGM, BZW2, CD63, COL4A1, CYLD, DDX4, DLAT, DLD, ELMO2, ENO1, ENO2, ENO3, FBP1, FBP2, FYN, G6PC1, G6PC2, GALM, GAPDH, GCK, GLIPR1, GPI, GPR146, GSS, HK1, HK2, HK3, IFIT1, IFIT2, IFIT3, IFITM2, IRF7, ISG20, ITGB1, ITGB2, KLF5, LDHA, LDHAL6A, LDHAL6B, LDHB, LDHC, LSP1, MX1, MX2, NDUFB9, PCK1, PCK2, PDHA1, PDHA2, PDHB, PFKL, PFKM, PFKP, PGAM1, PGAM2, PGAM4, PGGHG, PGK1, PGK2, PGM1, PGM2, PKLR, PKM, RSAD2, SELP, SFXN3, SIRPG, SMAD4, STX4, TNFSF10, TPI1, TRADD

Column: 12974_2020_2030_MOESM2_ESM.xlsx-Table_S2-Unnamed_5
Genes (299): AKT1, AKT2, AKT3, ARRB1, ARRB2, ATF2, ATF4, ATM, BDNF, BRAF, CACNA1A, CACNA1B, CACNA1C, CACNA1D, CACNA1E, CACNA1F, CACNA1G, CACNA1H, CACNA1I, CACNA1S, CACNA2D1, CACNA2D2, CACNA2D3, CACNA2D4, CACNB1, CACNB2, CACNB3, CACNB4, CACNG1, CACNG2, CACNG3, CACNG4, CACNG5, CACNG6, CACNG7, CACNG8, CASP3, CASQ1, CAVIN2, CD14, CD300E, CDC25B, CDC42, CHP1, CHP2, CHUK, CRK, CRKL, DARS1, DAXX, DDIT3, DOCK9, DUSP1, DUSP10, DUSP14, DUSP16, DUSP2, DUSP3, DUSP4, DUSP5, DUSP6, DUSP7, DUSP8, DUSP9, ECSIT, EGF, EGFR, ELK1, ELK4, EXOSC9, EZH2, FAS, FASLG, FGF1, FGF10, FGF11, FGF12, FGF13, FGF14, FGF16, FGF17, FGF18, FGF19, FGF2, FGF20, FGF21, FGF22, FGF23, FGF3, FGF4, FGF5, FGF6, FGF7, FGF8, FGF9, FGFR1, FGFR2, FGFR3, FGFR4, FLNA, FLNB, FLNC, FOS, GADD45A, GADD45B, GADD45G, GDE1, GNA12, GNG12, GRB2, HRAS, HSPA1A, HSPA1B, HSPA1L, HSPA2, HSPA6, HSPA8, HSPB1, IKBKB, IKBKG, IL1A, IL1B, IL1R1, IL1R2, IL34, JMJD7-PLA2G4B, JUN, JUND, KRAS, LAMTOR3, MAP2K1, MAP2K2, MAP2K3, MAP2K4, MAP2K5, MAP2K6, MAP2K7, MAP3K1, MAP3K11, MAP3K12, MAP3K13, MAP3K14, MAP3K2, MAP3K20, MAP3K3, MAP3K4, MAP3K5, MAP3K6, MAP3K7, MAP3K8, MAP4K1, MAP4K2, MAP4K3, MAP4K4, MAPK1, MAPK10, MAPK11, MAPK12, MAPK13, MAPK14, MAPK3, MAPK7, MAPK8, MAPK8IP1, MAPK8IP2, MAPK8IP3, MAPK9, MAPKAPK2, MAPKAPK3, MAPKAPK5, MAPT, MAX, MECOM, MEF2C, MKNK1, MKNK2, MOS, MRAS, MYC, NCOA4, NEFL, NF1, NFATC2, NFATC4, NFKB1, NFKB2, NGF, NLK, NR4A1, NRAS, NTF3, NTF4, NTRK1, NTRK2, PAK1, PAK2, PDGFA, PDGFB, PDGFRA, PDGFRB, PDGFRL, PLA2G10, PLA2G12A, PLA2G12B, PLA2G1B, PLA2G2A, PLA2G2C, PLA2G2D, PLA2G2E, PLA2G2F, PLA2G3, PLA2G4A, PLA2G4B, PLA2G4E, PLA2G5, PLA2G6, PPM1A, PPM1B, PPP3CA, PPP3CB, PPP3CC, PPP3R1, PPP3R2, PPP5C, PRKACA, PRKACB, PRKACG, PRKCA, PRKCB, PRKCG, PRKX, PTGS1, PTPN5, PTPN7, PTPRR, RAC1, RAC2, RAC3, RAF1, RAP1A, RAP1B, RAPGEF2, RASA1, RASA2, RASGRF1, RASGRF2, RASGRP1, RASGRP2, RASGRP3, RASGRP4, RELA, RELB, REPS1, RPS6KA1, RPS6KA2, RPS6KA3, RPS6KA4, RPS6KA5, RPS6KA6, RRAS, RRAS2, SCG2, SIGLEC14, SIGLEC6, SOS1, SOS2, SRF, STK3, STK4, STMN1, TAB1, TAB2, TAL1, TAOK1, TAOK2, TAOK3, TEK, TFEC, TGFA, TGFB1, TGFB2, TGFB3, TGFBR1, TGFBR2, TIPIN, TNF, TNFRSF1A, TP53, TPK1, TRADD, TRAF2, TRAF6, UQCRB, USP9Y, VEGFA, VEGFB, VEGFC, VEGFD, WIPF1

Column: 12974_2020_2030_MOESM2_ESM.xlsx-Table_S2-Unnamed_6
Genes (99): ACP1, ACTB, ACTG1, ACTN1, ACTN2, ACTN3, ACTN4, ADA2, AFDN, B3GAT1, BAIAP2, BCL6, CD200, CD83, CD84, CDC42, CDH1, CDK5R1, CEBPA, CLEC10A, CLEC4A, CREBBP, CSF1R, CSNK2A1, CSNK2A2, CSNK2B, CTNNA1, CTNNA2, CTNNA3, CTNNB1, CTNND1, CTSS, DPP4, EGFR, EP300, ERBB2, FARP2, FER, FGF2, FGFR1, FYN, GPR18, IGF1R, INSR, IQGAP1, LEF1, LMO7, LRRC32, MAP3K7, MAPK1, MAPK3, MC5R, MET, MICA, NCAM1, NCR2, NECTIN1, NECTIN2, NECTIN3, NECTIN4, NLK, NRP1, PARD3, PDCD1, PDCD1LG2, PDCD6, PRDX1, PTPN1, PTPN6, PTPRB, PTPRF, PTPRJ, PTPRM, RAC1, RAC2, RAC3, RHOA, SMAD2, SMAD3, SMAD4, SNAI1, SNAI2, SORBS1, SRC, SSX2IP, SYNM, TCF7, TCF7L1, TCF7L2, TGFBR1, TGFBR2, TJP1, VCL, WAS, WASF1, WASF2, WASF3, WASL, YES1

Column: 12974_2020_2030_MOESM2_ESM.xlsx-Table_S2-Unnamed_7
Genes (91): ACAA1, ACADL, ACADM, ACOX1, ACOX2, ACOX3, ACP5, ACSL1, ACSL3, ACSL4, ACSL5, ACSL6, ADIPOQ, ANGPTL4, APOA1, APOA2, APOA5, APOC3, AQP7, AQP9, BTN3A2, C1orf54, CARD8, CCL18, CD209, CD33, CD36, CDK5, CPT1A, CPT1B, CPT1C, CPT2, CYP27A1, CYP4A11, CYP4A22, CYP7A1, CYP8B1, DBI, EHHADH, FABP1, FABP2, FABP3, FABP4, FABP5, FABP6, FABP7, FADD, FADS2, GK, GK2, HMGCS2, IL10RB, ILK, KLHL7, KLRF1, KRT80, LAMC1, LCORL, LGALS1, LMNB1, LPL, MAPK7, ME1, MFAP3L, MINPP1, MMP1, MPL, NR1H3, OLR1, PCK1, PCK2, PDPK1, PLIN1, PLTP, PPARA, PPARD, PPARG, RXRA, RXRB, RXRG, SCD, SCD5, SCP2, SLC27A1, SLC27A2, SLC27A4, SLC27A5, SLC27A6, SORBS1, UBC, UCP1

Column: 12974_2020_2030_MOESM2_ESM.xlsx-Table_S2-Unnamed_8
Genes (297): ADAM8, ADCYAP1R1, ADORA1, ADORA2A, ADORA2B, ADORA3, ADRA1A, ADRA1B, ADRA1D, ADRA2A, ADRA2B, ADRA2C, ADRB1, ADRB2, ADRB3, AGTR1, AGTR2, AHCYL2, ALCAM, APLNR, AVPR1A, AVPR1B, AVPR2, B3GALNT1, BBS12, BDKRB1, BDKRB2, BRS3, BST1, C3AR1, C5AR1, CALCR, CALCRL, CCKAR, CCKBR, CD151, CD47, CD48, CD52, CD53, CD59, CD6, CD68, CD7, CD70, CD96, CFHR3, CGA, CHRM1, CHRM2, CHRM3, CHRM4, CHRM5, CHRNA1, CHRNA10, CHRNA2, CHRNA3, CHRNA4, CHRNA5, CHRNA6, CHRNA7, CHRNA9, CHRNB1, CHRNB2, CHRNB3, CHRNB4, CHRND, CHRNE, CHRNG, CLEC7A, CNR1, CNR2, COL23A1, COL4A4, COL5A3, CRHR1, CRHR2, CSH1, CTSG, CYSLTR1, CYSLTR2, DAB1, DLEU7, DRD1, DRD2, DRD3, DRD4, DRD5, EDNRA, EDNRB, F2, F2R, F2RL1, F2RL2, F2RL3, FPR1, FPR2, FPR3, FSHB, FSHR, GABBR1, GABBR2, GABRA1, GABRA2, GABRA3, GABRA4, GABRA5, GABRA6, GABRB1, GABRB2, GABRB3, GABRD, GABRE, GABRG1, GABRG2, GABRG3, GABRP, GABRQ, GABRR1, GABRR2, GALR1, GALR2, GALR3, GCGR, GH1, GH2, GHR, GHRHR, GHSR, GIPR, GLP1R, GLP2R, GLRA1, GLRA2, GLRA3, GLRB, GNRHR, GPR156, GPR35, GPR50, GPR83, GRIA1, GRIA2, GRIA3, GRIA4, GRID1, GRID2, GRIK1, GRIK2, GRIK3, GRIK4, GRIK5, GRIN1, GRIN2A, GRIN2B, GRIN2C, GRIN2D, GRIN3A, GRIN3B, GRM1, GRM2, GRM3, GRM4, GRM5, GRM6, GRM7, GRM8, GRPR, GZMA, HCRTR1, HCRTR2, HRH1, HRH2, HRH3, HRH4, HTR1A, HTR1B, HTR1D, HTR1E, HTR1F, HTR2A, HTR2B, HTR2C, HTR4, HTR5A, HTR6, HTR7, KISS1R, LEP, LEPR, LHB, LHCGR, LPAR1, LPAR2, LPAR3, LPAR4, LPAR6, LTB4R, LTB4R2, MAS1, MC1R, MC2R, MC3R, MC4R, MC5R, MCHR1, MCHR2, MLNR, MTNR1A, MTNR1B, NMBR, NMUR1, NMUR2, NPBWR1, NPBWR2, NPFFR1, NPFFR2, NPY1R, NPY2R, NPY4R, NPY5R, NR3C1, NTSR1, NTSR2, OPRD1, OPRK1, OPRL1, OPRM1, OXTR, P2RX1, P2RX2, P2RX3, P2RX4, P2RX5, P2RX6, P2RX7, P2RY1, P2RY10, P2RY11, P2RY13, P2RY14, P2RY2, P2RY4, P2RY6, P2RY8, PARD3, PLG, PRL, PRLHR, PRLR, PRSS1, PRSS2, PRSS3, PTAFR, PTGDR, PTGER1, PTGER2, PTGER3, PTGER4, PTGFR, PTGIR, PTH1R, PTH2R, RXFP1, RXFP2, S1PR1, S1PR2, S1PR3, S1PR4, S1PR5, SCTR, SSTR1, SSTR2, SSTR3, SSTR4, SSTR5, TAAR1, TAAR2, TAAR5, TAAR6, TAAR8, TAAR9, TACR1, TACR2, TACR3, TBX21, TBXA2R, THRA, THRB, TRHR, TRPV1, TSHB, TSHR, TSPO, UTS2R, VIPR1, VIPR2

Column: 12974_2020_2030_MOESM2_ESM.xlsx-Table_S2-Unnamed_9
Genes (203): ABCA1, ABCB1, ADAMTS12, ADCY1, ADCY2, ADCY3, ADCY4, ADCY7, ADCY8, ADCY9, ADORA2A, ADORA2B, ADRA1A, ADRA1B, ADRA1D, ADRB1, ADRB2, ADRB3, AGTR1, ANK1, ANKRD22, ATP2A1, ATP2A2, ATP2A3, ATP2B1, ATP2B2, ATP2B3, ATP2B4, AVPR1A, AVPR1B, B3GALT2, BDKRB1, BDKRB2, BST1, C2CD4A, C2CD4B, CA2, CACNA1A, CACNA1B, CACNA1C, CACNA1D, CACNA1E, CACNA1F, CACNA1G, CACNA1H, CACNA1I, CACNA1S, CALM1, CALM2, CALM3, CALML3, CALML5, CALML6, CAMK2A, CAMK2B, CAMK2D, CAMK2G, CAMK4, CAMTA1, CCKAR, CCKBR, CCR9, CD38, CD40, CEACAM3, CHP1, CHP2, CHRM1, CHRM2, CHRM3, CHRM5, CHRNA7, CYSLTR1, CYSLTR2, DRC2, DRD1, DRD5, EDNRA, EDNRB, EGFR, ERBB2, ERBB3, ERBB4, F2R, GNA11, GNA14, GNA15, GNAL, GNAQ, GNAS, GRIN1, GRIN2A, GRIN2C, GRIN2D, GRM1, GRM5, GRPR, HRH1, HRH2, HTR2A, HTR2B, HTR2C, HTR4, HTR5A, HTR6, HTR7, IL17A, IL17C, IL17F, IL17RA, IL17RC, IL17RE, IL23A, ILDR1, ITPKA, ITPKB, ITPR1, ITPR2, ITPR3, LHCGR, LONRF3, LTB4R2, MYLK, MYLK2, MYLK3, NOS1, NOS2, NOS3, NTSR1, OXTR, P2RX1, P2RX2, P2RX3, P2RX4, P2RX5, P2RX6, P2RX7, PDE1A, PDE1B, PDE1C, PDGFRA, PDGFRB, PHKA1, PHKA2, PHKB, PHKG1, PHKG2, PLCB1, PLCB2, PLCB3, PLCB4, PLCD1, PLCD3, PLCD4, PLCE1, PLCG1, PLCG2, PLCZ1, PLN, PPID, PPP3CA, PPP3CB, PPP3CC, PPP3R1, PPP3R2, PRKACA, PRKACB, PRKACG, PRKCA, PRKCB, PRKCG, PRKX, PTAFR, PTGDR2, PTGER1, PTGER3, PTGFR, PTK2B, RYR1, RYR2, RYR3, SH2D6, SLC25A31, SLC25A4, SLC25A5, SLC25A6, SLC8A1, SLC8A2, SLC8A3, SPHK1, SPHK2, TACR1, TACR2, TACR3, TBXA2R, TNIP2, TNNC1, TNNC2, TRHR, TRPC1, VDAC1, VDAC2, VDAC3

Column: 12974_2020_2030_MOESM2_ESM.xlsx-Table_S2-Unnamed_10
Genes (176): APC, APC2, ASB2, AXIN1, AXIN2, BIRC5, BTRC, CACYBP, CAMK2A, CAMK2B, CAMK2D, CAMK2G, CCND1, CCND2, CCND3, CDC25C, CDC7, CENPF, CER1, CHD8, CHP1, CHP2, CREBBP, CSNK1A1, CSNK1A1L, CSNK1E, CSNK2A1, CSNK2A2, CSNK2B, CSRP2, CTBP1, CTBP2, CTNNB1, CTNNBIP1, CUL1, CXCR6, CXXC4, DAAM1, DAAM2, DAPK1, DHFR, DKK1, DKK2, DKK4, DLC1, DNAJC12, DUSP6, DVL1, DVL2, DVL3, EP300, EVI5, FBXW11, FOSL1, FRAT1, FRAT2, FZD1, FZD10, FZD2, FZD3, FZD4, FZD5, FZD6, FZD7, FZD8, FZD9, GATA3, GNAI1, GSK3B, GSTA4, JUN, LAMP3, LEF1, LRP5, LRP6, MAP3K7, MAPK10, MAPK8, MAPK9, MMP7, MYC, NFAT5, NFATC1, NFATC2, NFATC3, NFATC4, NKD1, NKD2, NLK, NRP2, OSBPL1A, PDE4B, PHLDA1, PLA2G4A, PLCB1, PLCB2, PLCB3, PLCB4, PORCN, PPARD, PPP2CA, PPP2CB, PPP2R1A, PPP2R1B, PPP2R5A, PPP2R5B, PPP2R5C, PPP2R5D, PPP2R5E, PPP3CA, PPP3CB, PPP3CC, PPP3R1, PPP3R2, PRICKLE1, PRICKLE2, PRKACA, PRKACB, PRKACG, PRKCA, PRKCB, PRKCG, PRKX, PSEN1, RAB27B, RAC1, RAC2, RAC3, RBMS3, RBX1, RHOA, RNF125, ROCK1, ROCK2, RUVBL1, SENP2, SFRP1, SFRP2, SFRP4, SFRP5, SIAH1, SKP1, SMAD2, SMAD3, SMAD4, SOX17, TBL1X, TBL1XR1, TBL1Y, TCF7, TCF7L1, TCF7L2, TMPRSS3, TP53, VANGL1, VANGL2, WIF1, WNT1, WNT10A, WNT10B, WNT11, WNT16, WNT2, WNT2B, WNT3, WNT3A, WNT4, WNT5A, WNT5B, WNT6, WNT7A, WNT7B, WNT8A, WNT8B, WNT9A, WNT9B

Column: 12974_2020_2030_MOESM2_ESM.xlsx-Table_S2-Unnamed_11
Genes (152): ACTB, ACTG1, ACTN1, ACTN2, ACTN3, ACTN4, AFDN, AKT1, AKT2, AKT3, AMOTL1, ASH1L, CASK, CCL3L1, CD72, CDC42, CDK4, CGN, CLDN1, CLDN10, CLDN11, CLDN14, CLDN15, CLDN16, CLDN17, CLDN18, CLDN19, CLDN2, CLDN20, CLDN22, CLDN23, CLDN3, CLDN4, CLDN5, CLDN6, CLDN7, CLDN8, CLDN9, CLEC5A, CRB3, CSNK2A1, CSNK2A2, CSNK2B, CTNNA1, CTNNA2, CTNNA3, CTNNB1, CTTN, EPB41, EPB41L1, EPB41L2, EPB41L3, EXOC3, EXOC4, F11R, FOXP3, GNAI1, GNAI2, GNAI3, HCLS1, HRAS, IGSF5, ITGA4, JAM2, JAM3, KRAS, L1CAM, LIPA, LLGL1, LLGL2, LRP1, LRRC42, MAGI1, MAGI2, MAGI3, MAP3K20, MARCO, MMP12, MNDA, MPDZ, MRAS, MRC1, MS4A6A, MYH1, MYH10, MYH11, MYH13, MYH14, MYH15, MYH2, MYH3, MYH4, MYH6, MYH7, MYH7B, MYH8, MYH9, MYL10, MYL11, MYL12A, MYL12B, MYL2, MYL5, MYL7, MYL9, NRAS, OCLN, PALS1, PARD3, PARD6A, PARD6B, PARD6G, PATJ, PELO, PLEK, PPP2CA, PPP2CB, PPP2R1A, PPP2R1B, PPP2R2A, PPP2R2B, PPP2R2C, PPP2R2D, PRKCA, PRKCB, PRKCD, PRKCE, PRKCG, PRKCH, PRKCI, PRKCQ, PRKCZ, PRSS23, PTEN, PTGIR, RAB13, RAB3B, RHOA, RRAS, RRAS2, SPTAN1, SRC, ST8SIA4, STAB1, SYMPK, TJAP1, TJP1, TJP2, TJP3, VAPA, YBX3, YES1

Column: 12974_2020_2030_MOESM2_ESM.xlsx-Table_S2-Unnamed_12
Genes (23): ADAM28, AKNA, ARHGAP25, BACH2, BLK, CCL21, CD180, CD19, CD27, CD38, CD79B, CLEC17A, CLEC9A, CR2, FCRL2, GNG7, HLA-DOB, MICAL3, MS4A1, PNOC, SPIB, TCL1A, TNFRSF17

Column: 12974_2020_2030_MOESM2_ESM.xlsx-Table_S2-Unnamed_13
Genes (125): ACTRT3, ADH5, ALX1, APLP1, ARMC9, ARMCX2, ASCC3, ATP11C, BBS9, BCKDHB, BMPR1A, BOD1, C14orf119, CCL26, CD22, CDC123, CDH6, CENPH, CENPI, CPSF3, CYBB, DACT1, DCUN1D5, DDX1, DHX15, DIAPH3, DIMT1, DLGAP5, DNMT3B, DPH3, DTD1, EIF2AK4, EIF2B3, ERCC2, FANCB, FCRL1, FCRL3, FCRL5, FCRLA, FGF2, FST, FZD2, GBE1, GDF3, GNL2, GPR176, GPX8, HAS2, HAT1, HAUS1, HAUS6, HDAC2, HDAC9, HDX, HESX1, HLA-DQA1, HMGA2, HTR7, HVCN1, IARS1, ICMT, IGF2BP1, INHBE, IPO5, KIF20A, KIF7, LIN28B, MED20, MIS18A, MMADHC, MRPL3, MSH6, MTHFD1L, MTHFD2, MTREX, MYCN, NCF1, NIBAN3, NMNAT2, NREP, ORC1, OSTC, P2RY10, PAICS, PDHB, PFAS, PLAA, PLRG1, RAB3B, RAD1, RARS1, RARS2, RIOK2, ROR1, RPF2, RRAS2, RTRAF, RUBCN, SAMM50, SEC11A, SIRAL1, SLC24A1, SLC25A3, SNRPD3, SNX8, SOHLH2, SP100, STAP1, TAGAP, TBC1D16, TBCE, TET1, TEX10, TM2D2, TRIM24, TRNT1, TRPC4, TXNIP, UBE2K, UGGT2, UTP6, XPOT, XRCC5, XXYLT1, ZCCHC2

Column: 12974_2020_2030_MOESM2_ESM.xlsx-Table_S2-Unnamed_14
Genes (19): AICDA, CCNA2, CDH2, CDKN3, CLCN5, ENPP1, FCER1A, FCRL4, MYC, RUNX2, SNAI1, SORL1, SOX5, STAT5A, STAT5B, TGFB1, TLR9, ZEB1, ZEB2

Column: 12974_2020_2030_MOESM2_ESM.xlsx-Table_S2-Unnamed_15
Genes (25): AKT3, AXL, BST2, CDH2, CRTAM, CSF2RA, CTSZ, CXCL1, CYRIA, CYTH1, DAXX, DGKH, DLL4, DPYD, ERBB3, F11R, FASLG, FCGR1A, FN1, FSTL1, FUCA1, GBP3, GLS2, GRB2, LST1

Column: 12974_2020_2030_MOESM2_ESM.xlsx-Table_S2-Unnamed_16
Genes (25): ABAT, C5orf15, CDHR1, CLIC2, COX7A2L, CREB3L4, CSF1, CSNK2A2, CSTA, CSTB, CTPS1, CTSD, DCAF12, DYNLL1, ELMOD3, ENTPD5, FST, GATA2, GPR137B, HDGFL2, KRT86, METTL21A, MLST8, SMCO4, TOGARAM2

Column: 12974_2020_2030_MOESM2_ESM.xlsx-Table_S2-Unnamed_17
Genes (16): AKR7A3, CYP27A1, DDX55, DYRK2, GPRC5C, GRIN1, HLA-E, IL21R, KIR2DS1, KIR2DS2, KIR2DS5, NOTCH3, PORCN, PSMC4, RPL37A, UPP1

Column: 12974_2020_2030_MOESM2_ESM.xlsx-Table_S2-Unnamed_18
Genes (20): CCR2, CD14, CD2, CD86, CXCR4, FCGR2A, FCGR2B, FCGR3A, FERMT3, GPSM3, IL18BP, IL4R, ITGAL, ITGAM, PARVG, PSAP, PTGER2, PTGES2, S100A8, S100A9

Column: 12974_2020_2030_MOESM2_ESM.xlsx-Table_S2-Unnamed_19
Genes (26): BTN2A2, CD101, CD109, CNPY3, CNPY4, CREB1, CRTC2, CRTC3, CSF2, FUT4, HSPA4, HSPB6, ICAM2, IL32, ISM2, ITIH2, KDM4C, KIR2DS4, KIRREL3, KLRC1, KLRG1, LAMP2, LILRB5, MICB, NFATC2IP, SDCBP

Column: 12974_2020_2030_MOESM2_ESM.xlsx-Table_S2-Unnamed_20
Genes (26): ABCD1, ATP5F1B, ATP5MG, ATP6V1A, BCL2L1, C1QB, C1QC, CAPG, CCL3L3, CCNA1, CD207, CD302, CEACAM8, NOS2, RHOA, SLC25A37, SNURF, SPCS3, SRA1, TNFRSF6B, TNFSF14, TREM1, TREML1, TREML4, VNN2, XPO6

Column: 12974_2020_2030_MOESM2_ESM.xlsx-Table_S2-Unnamed_21
Genes (26): CBX6, DAB2, DDX17, ENG, FCAR, GABARAP, GPX1, HIGD1A, IDH3A, IGF1, IL3RA, ITGA2B, KRT23, MAGED1, NUCB2, OFD1, OGT, PDIA4, PROK2, RALB, RETNLB, RNF141, SEC14L1, SERTAD2, SIRPA, TMED2

Column: 12974_2020_2030_MOESM2_ESM.xlsx-Table_S2-Unnamed_22
Genes (23): ACADM, AHCYL1, ALDH1A2, ALDH3A2, ALDH9A1, ALOX15, AMPD2, AMT, ARL1, ATIC, ATP5F1A, C1orf162, CAPZA1, CLTB, CSF3R, INPP5F, LILRA5, PLAU, RAB38, RDX, RRAGD, SLC18A2, TACSTD2

Column: 12974_2020_2030_MOESM2_ESM.xlsx-Table_S2-Unnamed_23
Genes (26): AIF1, BASP1, C5AR2, CCL1, CCL14, CCL23, CCL26, CD300LB, CNR1, CNR2, EIF1, EIF4A1, FES, FPR1, FPR2, FRAT2, FZD2, GASK1B, GPR27, HK3, HNMT, IGSF6, MS4A2, NPL, RNASE2, VNN1

Column: 12974_2020_2030_MOESM2_ESM.xlsx-Table_S2-Unnamed_24
Genes (16): ADGRE3, DACH1, DAPK2, DEPDC5, FOSB, GIPR, GPR183, GPR65, IL5RA, IRAG2, NR4A3, P2RY14, PDE6C, PKD2L2, RRP12, ST3GAL6

Column: 12974_2020_2030_MOESM2_ESM.xlsx-Table_S2-Unnamed_25
Genes (17): ADAMTS3, ARHGAP15, CMA1, CPA3, CPM, CTSG, EGR3, FCN1, FTL, HSPA6, ITGA9, PILRA, PTGS2, RNASE3, S100A4, SIGLEC8, SLC6A4

Column: 12974_2020_2030_MOESM2_ESM.xlsx-Table_S2-Unnamed_26
Genes (20): ACTG1, ANXA5, ASGR1, ASGR2, ATP6V1B2, CD1D, CFL1, CFP, CTBS, DAZAP2, HIVEP2, IKZF1, MARCKSL1, MBP, MMP15, PNPLA6, PQBP1, TEX264, TMBIM6, UPK3A

Column: 12974_2020_2030_MOESM2_ESM.xlsx-Table_S2-Unnamed_27
Genes (17): APOBEC3A, BTNL8, CASP5, CDA, CHST15, CREB5, CXCR1, CXCR2, FFAR2, HAL, INKA2, MAK, MGAM, MMP25, S100A12, STEAP4, TNFRSF10C
